Paper: PMC8132494
Gene lists read by software from the paper's tables and supplementary files (Rummagene). Names were converted to human gene symbols, whatever the organism studied; row order is not kept.

Column: v1.xml-Table_3-Gene_Name
Genes (11): KCNJ15 PLA2G2D HRH1 TGM3 MEFV KCNJ2 SOCS3 IL1R2 A2ML1 CXCL2 IL1B
